Source: Rummagene, which extracts columns of genes from supplementary tables. Genes are given as human symbols even where the study used another organism, and not in the table's order.

Genes (66): RNF38 SPATA24 HSPA8 CIMAP1A SPMAP2 ATP2B1 ELSPBP1 ODF2 SPATA4 DNM1 CIMAP1D MOSPD2 SPAG9 COG5 CTNNA1 TRIM36 NCF2 HIRA GAPDHS ITGB6 DHRS13 PCSK2 TSSK4 CRCP SPATA17 JMJD1C DYNC1I2 SERPINA11 GNAT3 CREB3L4 IQUB MFGE8 PACRG SKIL NOTCH2 RAB3C SMOX CALR AK1 SPAG8 RACGAP1 EDIL3 PRSS37 MOSPD1 NME5 SLC2A2 CCT5 MYO6 ITGA1 SPAG16 SLC26A5 SPMAP2L STPG2 CSNK1G1 STPG1 SPA17 HEXB TPM1 FLOT2 NME7 HCLS1 FSD2 SPEF2 AK2 ADAM23 INTS13
Column: 41598_2023_47429_MOESM2_ESM.xlsx-Supplemental_Table_37-Unnamed_23
Caption: on the previously estimated genome size of 602 Mb (± 173 Mb))22 (Supplemental Table **S1**)  Supplementary Tables

Paper: PMC10686999 (part 4 of 4)
